Gene lists read by software from the paper's tables and supplementary files (Rummagene). Names were converted to human gene symbols, whatever the organism studied; row order is not kept.

Genes (6): ATP5PF, F2, F3, F5, F7, F8
Column: molecules-24-03420.nxml--Fraction
Caption: different radical species, the F7 fraction showed the highest activity in all of them (**Table 1**)  Antioxidant activity of the collected fractions of squid skin extract, evaluated by three methods.1F1F2F3F4F5F6F7F8

Paper: PMC6811751
